Paper: PMC11264474
Gene lists read by software from the paper's tables and supplementary files (Rummagene). Names were converted to human gene symbols, whatever the organism studied; row order is not kept.

Column: 12672_2024_Article_1160.nxml-Table_3-Description
Genes (33): CCR7, CCR8, CD2, CD3E, CD68, CD79A, CD8B, CSF1R, CTLA4, GZMB, HLA-DPA1, HLA-DQB1, HLA-DRA, IL10, IL13, IL17A, IL21, IRF5, KIR2DL3, KIR2DL4, KIR2DS4, KIR3DL1, KIR3DL2, KIR3DL3, LAG3, MS4A4A, MT-CO2, STAT1, STAT4, STAT5B, STAT6, STIM1, VSIG4

Column: 12672_2024_Article_1160.nxml-Table_4-Description
Genes (23): CCR7, CCR8, CD2, CD3E, CD68, CD79A, CSF1R, CTLA4, GZMB, HLA-DPA1, HLA-DQB1, HLA-DRA, IL10, IL13, IL21, LAG3, MS4A4A, STAT4, STAT5A, STAT5B, STIM1, TGFB1, VSIG4
